Paper: PMC9259655
Source: Rummagene, which extracts columns of genes from supplementary tables. Genes are given as human symbols even where the study used another organism, and not in the table's order.

Column: 41598_2022_15230_MOESM2_ESM.xlsx-S_Table_3-Unnamed_3
Caption: Bacteria associated with patients' non-involved colorectal mucosa were identified by **1**  Supplementary Information 2
Genes (22): YWHAH TRPM3 ITGB2 SLC25A37 SURF2 SLC5A4 SURF6 PIK3IP1 PLPPR5 BPIFC STKLD1 WLS ABO ADAMTS13 RTCB SURF1 LOXL2 IGSF9B ENTPD4 MED22 CACFD1 REXO4

Column: 41598_2022_15230_MOESM2_ESM.xlsx-S_Table_4-Supplementary_Table_4_Genes_associated_with_differently_expressed_eQTLs_in_colon_or_rectum_adenocarcinoma_versus_normal_tissue
Caption: Bacteria associated with patients' non-involved colorectal mucosa were identified by **1**  Supplementary Information 2
Genes (25): ADGRL2 RPL27A THOC1 KAZN LY6H GSDMD LRRN1 STK33 ATP1B1 TP63 IL1RAP USP14 NME7 SLC38A9 GPIHBP1 GAL CCDC181 GLI4 TOP1MT GNG2 DRC11 ZC3H3 ITPR1 DENND2B ZFP41

Column: 41598_2022_Article_15230.nxml--SNPs
Caption: With our OTU-specific mbQTLs, we identified **3**  Genetic regulatory effects of operational taxonomic unit (OTU)-specific mbQTLsrs111574827, rs3790893ATP1B1NME7CCDC181LRRN1ITPR1TP63IL1RAPSLC38A9RP11-274B21.2LY6HGPIHBP1ZFP41GLI4MINCRTOP1MTZC3H3GSDMDRP11-661A12.5RPL27ASTK33DENND2BGALRP11-280K24.4GNG2rs598300USP14THOC1rs7526230rs73129818
Genes (22): USP14 ITPR1 RPL27A LRRN1 IL1RAP THOC1 GPIHBP1 GAL ATP1B1 ZC3H3 TP63 TOP1MT NME7 SLC38A9 GNG2 ZFP41 CCDC181 LY6H GLI4 STK33 GSDMD DENND2B
